Paper: PMC7484763
Source: Rummagene, which extracts columns of genes from supplementary tables. Genes are given as human symbols even where the study used another organism, and not in the table's order.

Column: 41598_2020_71868_MOESM3_ESM.xlsx-Sheet1-Unnamed_2
Caption: to regulate the predicted target genes in cancer or other diseases (see Supplementary Table **S3**)  Supplementary file3
Genes (198): ABI3BP ACAN ACVRL1 ADAM12 AKAP12 AKT3 ALPK3 ANGPTL2 APLN APOLD1 ARHGAP31 ARHGEF17 ATP8B2 AXL B4GALNT3 BEST4 BHLHE40 BHLHE41 BICC1 BMP8A CACNA1H CALB1 CALD1 CAV2 CCN2 CCN4 CDH11 CDH13 CDH2 CDH5 CDKN2B CERCAM CHGA CLEC14A CNN1 COL12A1 COL1A2 COL4A1 COL5A1 COL5A3 CPLX2 CRISPLD2 CSRNP1 CXCL10 CXCL14 CYBRD1 CYGB DAB2IP DACT1 DBN1 DIO2 DKK3 DLC1 DMBT1 DPYSL3 DUSP1 EDIL3 EDNRA EDNRB EFEMP2 EGR1 EGR3 ELK3 ETS1 F13A1 FAM20C FBN1 FERMT2 FGF20 FGF7 FGFR1 FHL3 FIBIN FOXF1 FOXF2 FRMD6 FRZB FSTL1 FYN FZD8 GADD45B GAS7 GFPT2 GPRC5B GPX3 HAND2 HBEGF HEG1 HGF HLX HOXB13 HS3ST3A1 HSPB8 IGF2BP1 IGFBP5 INHBA IRAG1 ISLR ISM1 ITGA11 ITGA5 ITGB3 ITGB5 KCNE4 KLF2 LATS2 LOXL2 LRRC15 LSAMP MAP1A MEIS1 MEIS2 MGP MMP19 MMP2 MS4A2 MSRB3 MT1H MTTP MXRA5 MYLK NEGR1 NID1 NKX2-3 NR4A2 NSG1 NUAK1 NXN NYNRIN OLFM1 OSM PALLD PALM2AKAP2 PDE4A PDE9A PDGFRA PDGFRB PER1 PMEPA1 POC1B-GALNT4 PODN PRELP PRR16 PTPRM PXDN RASD1 RASL12 RGMA RGS4 RSPO3 S1PR1 SCARA3 SDC2 SERPINE1 SH3PXD2A SIK1 SLC18A2 SLC22A17 SLC24A3 SLIT2 SLIT3 SLITRK6 SNCG SOCS3 SPARC SPOCK1 ST6GALNAC5 ST6GALNAC6 STXBP1 SULF1 SYDE1 SYNDIG1 SYNM SYNPO TCF21 TCF4 TGFB1 TGFB1I1 THBS1 THBS2 TIMP2 TIMP3 TMEM200B TNC TNFSF11 TNS1 TP53INP2 TSC22D3 TSHZ3 TSPAN18 TUSC3 UNC5B VCAN VIM VSTM4 ZCCHC24 ZEB1 ZNF362
